Paper: PMC5899166
Source: Rummagene, which extracts columns of genes from supplementary tables. Genes are given as human symbols even where the study used another organism, and not in the table's order.

Column: 41598_2018_Article_24503.nxml--Gene
Caption: individual gene expression analysis was carried out using LightCycler 96 with specific primers (Table **1**)  List of primers and probeshTERTBECN1CASP3CASP9ANXA5CDK2CDK4CCNA1CCND1p27/Kip1p34(Cdc2)XPACSBAPEXXRCC1XRCC4PRKDCMSH6MSH2
Genes (15): ANXA5, APEX1, BECN1, CASP3, CASP9, CCNA1, CCND1, CDK2, CDK4, MSH2, MSH6, PRKDC, XPA, XRCC1, XRCC4
